Paper: PMC5405702
Source: Rummagene, which extracts columns of genes from supplementary tables. Genes are given as human symbols even where the study used another organism, and not in the table's order.

Column: v1.xml-Table_1-Target
Genes (10): IL31, IL17A, TNFRSF4, IL13, IL22, CRLF2, HRH4, TSLP, PTGDR2, PDE4A
